Paper: PMC10806268 (part 155 of 167)
Source: Rummagene, which extracts columns of genes from supplementary tables. Genes are given as human symbols even where the study used another organism, and not in the table's order.

Column: mmc5.xlsx-h_all_v2022_1_Hs_symbols-Unnamed_1137
Genes (112): ABHD16A, ACVRL1, AKAP12, AKTIP, ANO1, AQR, ATAD3A, ATG12, B2M, BCS1L, BST1, CAT, CCDC51, CCL14, CD248, CD74, CD9, CDC123, CDC5L, CDK1, CELSR1, CFLAR, CLEC6A, CLIP4, CREBZF, CRLF2, DOT1L, FOXH1, GALR2, H2BC7, H4C4, HAND1, KATNAL2, KCNK5, KNDC1, LARP6, LTB4R2, MAP2K1, MAPK3, MAPKAPK5, MOB1B, NDRG2, NDRG4, NLGN4X, NMB, NOD2, NPS, NR2E1, OR8J3, ORAI3, ORMDL1, PCDHGB7, PFAS, PIM1, PRKCB, PRKDC, PSEN1, PSMD1, PSPH, PTBP1, PTCH1, PTPRZ1, QARS1, RAP1GAP, RBKS, RBM28, RFNG, RFXANK, RGP1, RGS8, RIOK2, RNF135, RNF152, RNF31, RNF6, SCN10A, SCN4A, SDC2, SELP, SMPD1, SOX12, SPATA22, SPCS3, SPINK2, SRL, STIM1, STX11, SUPT3H, SUV39H1, TAS2R38, TBX20, TLN2, TMEM163, TMSB10, TMSB4X, TNR, TOP1, TOR4A, TRPV4, TWIST1, UBQLN4, UBTFL1, UCN, UMODL1, VAMP2, VCP, ZBTB25, ZC3H14, ZEB1, ZNF23, ZNF565, ZNF607

Column: mmc5.xlsx-h_all_v2022_1_Hs_symbols-Unnamed_1138
Genes (113): ABCB11, ACER3, AKIRIN2, ATP8B1, BAX, BCL7A, BRSK1, BST2, BTRC, C2CD5, CBLN1, CCL15, CCL2, CCN6, CCND1, CCNI2, CD28, CD79A, CD84, CD99L2, CDKL5, CHMP7, COX4I2, DEGS1, DPY30, EIF2B4, FAM110A, FANCL, H2BC6, H2BC7, HR, IFIH1, ITGB1BP1, KLHL9, KMO, LARP1B, LPCAT1, LRIG2, MAP2K2, MCCC2, MICAL2, MMGT1, NAA35, NETO2, NLGN2, NMBR, NPVF, NTN1, OR8J2, PCDHGB6, PHF6, PIK3CD, PINK1, PITPNM1, PLA2G7, PPP1R14A, PRKCB, PRODH2, PRSS3, PSEN2, PSMC6, PSMD2, PSRC1, PTAFR, PTCH1, PTEN, PTPA, PXK, RAP2A, RARA, RCC2, REEP6, REL, RHEB, RNF185, RRBP1, RTN4, RXFP1, SCN4B, SCNN1A, SCX, SDC4, SELPLG, SERPINB12, SLC4A10, SOD2, SPI1, SPIRE1, SPP1, SUMO2, TANC1, TBXT, TCF12, TELO2, TMEM203, TMF1, TNF, TNFSF4, TOP2A, TP53, TP63, USH2A, UTP14C, VAMP7, VEGFA, VPS37B, WDR5, WSB2, ZC3HAV1, ZFAND1, ZNF24, ZNF496, ZNF69

Column: mmc5.xlsx-h_all_v2022_1_Hs_symbols-Unnamed_1139
Genes (113): AKIRIN2, AXL, BEGAIN, BIRC6, CACNA2D4, CARD9, CAV1, CCL16, CCL28, CCL3, CD14, CD33, CD80, CDC20, CDC6, CLDN5, CLMN, CLRN1, DCAF1, DDI2, DENR, DHX33, DHX35, DMAP1, DNAL1, DUS2, DYRK2, EIF2B3, EPM2AIP1, FADS2, GCNT4, GPR55, GSTO1, HS2ST1, HYAL2, INO80B, JAM3, KAT2B, KCNK13, MAP2K3, MAPK4, MGARP, MYH14, MYLK3, NETO1, NONO, PBXIP1, PCDHGB5, PCGF2, PERP, PFKFB1, PITHD1, PITX1, POPDC2, PRR5L, PSMA2, PSMD3, PTCH1, PTGDR, PTGER3, PYCR1, PYM1, QARS1, RAE1, RARA, RARB, RAX2, RBM4, RBP4, RELB, RHO, RNF128, RSAD2, SCN5A, SCNN1B, SDCBP, SECISBP2L, SERPINB11, SH3GL2, SHFL, SKAP1, SLC1A1, SLC4A4, SLC5A6, SLURP1, SMAP1, SMARCA5, SNCA, SORL1, SPN, SRBD1, SRC, STEAP3, STK11, SVIL, TAF1, TAP1, TCAP, TEAD3, TMBIM1, TNFAIP1, TOP2B, TP53BP1, TRERF1, TRIM68, TYROBP, VEGFB, WNT3A, ZNF26, ZNF34, ZNF487, ZNF516, ZNF75A

Column: mmc5.xlsx-h_all_v2022_1_Hs_symbols-Unnamed_1140
Genes (111): ABCC12, ABCC3, ACD, ACVR2B, AIM2, ALDH1A2, ARHGEF2, ATG101, ATP6V1F, BACH1, BCAT1, BCKDHB, BLM, CACNA1I, CATSPERB, CAV1, CAV2, CCL17, CCL5, CD86, CDH23, CHMP6, CLEC3B, CLMP, CXCL12, DEFB109B, EIF2AK3, EIF2B2, EIF4A3, FERMT3, FOXJ2, H2BC9, H3C7, HDAC9, HPS4, IFNK, KCNK12, KLHL21, MAP2K5, MRGBP, MUC20, N4BP1, NCLN, NCOA1, NDRG2, NHERF1, NLRC4, NOS2, NR0B2, NR2F1, NSFL1C, OFD1, OGT, PAN2, PCDHGB3, PCNP, PELI1, PFKFB2, PHF14, PITX2, PLOD3, PRKCD, PTGDR, PTGER1, PTGIS, RARB, RARG, RCN3, RELA, RELN, RILP, RIT2, ROBO1, RTN2, SCN7A, SCNN1D, SEMA4A, SEPTIN3, SHARPIN, SHB, SLC35C1, SLFN11, SNX1, SOS1, SPTA1, SRD5A1, SULT2B1, TACC1, TAF7, TAP2, TMEM33, TNFAIP3, TOMM70, TP53, TPD52L1, TPST2, TSHZ3, TWIST1, UBE2R2, UBXN8, UPF1, VDR, VEGFC, VGF, WRAP53, YARS1, ZNF140, ZNF28, ZNF514, ZNF79, ZSCAN31

Column: mmc5.xlsx-h_all_v2022_1_Hs_symbols-Unnamed_1141
Genes (113): ABCC8, ADAM23, ANKZF1, APLN, APPL2, ARHGEF2, ARPC5L, BARX1, BCAT2, BCL6, BCS1L, BLOC1S5, BPI, CACNA1H, CALCR, CAV3, CBFB, CBX2, CCL18, CCL8, CCND1, CCNE1, CD19, CD79B, CDC20, CEACAM1, CHDH, CPA6, CSPP1, CYP7B1, DHX38, DNAJB14, EIF2B5, FN3K, GJC2, GOLPH3, H2AC4, H2BC10, HAND2, HECTD3, HMCN1, HOMER3, JPH3, KDM3A, KLF5, KLF7, LY6H, MAP2K6, MKNK1, MS4A3, MVP, NAT14, NCK2, NOTCH1, NR2F2, NSFL1C, OC90, OR52P1, PCDHGB2, PCLAF, PFKFB3, PITX3, PMEPA1, PPP1R10, PRKCE, PRTN3, PTGER1, PTGER2, PTN, RAPGEF2, RASGRF1, RB1, RBM25, REN, REST, RHOT1, ROBO2, RYR2, SAPCD2, SAR1A, SARS2, SCN8A, SEMA4A, SHC1, SLAMF8, SLC22A8, SLC5A6, SOAT1, SOX17, SOX9, SRD5A2, STRA6, TACR1, TAPBP, TBC1D4, TMUB1, TNF, TNFAIP6, TP53INP1, TPST1, TPT1, TSG101, USP30, VEGFA, VIM, VLDLR, VPS33A, ZBTB45, ZNF503, ZNF774, ZNF85, ZSCAN20, ZW10

Column: mmc5.xlsx-h_all_v2022_1_Hs_symbols-Unnamed_1142
Genes (114): ABHD17A, ABLIM2, ACTL6A, ACVR1, ADAM21, ADAMTSL2, ARHGAP11B, ARID4A, ARL8B, ATP5ME, AZU1, B2M, BCL2, BICD1, BMS1, BUB3, C3, CACNA1G, CACNA1I, CCL19, CD81, CDC6, CHD8, CLSTN2, CLTRN, CNTN2, COPS7B, COX5A, CRPPA, DCAF6, DDX21, EIF2AK3, EIF2S2, ELP3, FBXW7, GALNT11, H2BC10, HOMER2, IMPACT, KHSRP, KIF14, KLF4, KLHL22, MAP2K7, MAPK6, MPV17L2, MXD3, NEIL1, NOD2, NOL6, NPY, NSD1, OR51G2, PCDHGB1, PCGF1, PIP5K1A, PITHD1, PKD1, PLEKHG5, PPP1R10, PRKCG, PSMD9, PSME3IP1, PTGER2, PTGER3, PTH, PTPN1, RAC2, RASSF5, RB1, REST, ROCK1, RPN1, SCN9A, SCNN1G, SCOC, SEC24C, SFRP1, SFRP2, SH3BP5, SNX6, SORL1, SORT1, SP1, SPHK1, SRC, SRPK1, SYK, TBL1X, TBXAS1, TEX14, TGFB2, TM9SF4, TNFAIP6, TNFRSF8, TNKS, TNR, TRIM27, TRIP11, TSPYL1, TUBAL3, TUSC3, UCKL1, USO1, VEGFB, VIP, VTN, WRNIP1, XAB2, ZGPAT, ZMIZ1, ZNF32, ZNF91, ZSCAN10

Column: mmc5.xlsx-h_all_v2022_1_Hs_symbols-Unnamed_1143
Genes (110): ADAM20, ADGRB3, AKR1C3, ATAD3A, AURKB, B3GNT8, BRAF, CACNA1H, CANX, CCL19, CCL2, CCL20, CD163, CD4, CDC25A, CHRNA6, CPAP, CTTNBP2, DNAJC3, DYNLRB2, EXOSC5, FGD3, FOXRED2, GLRA3, GYG2, H2BC4, HEG1, HIF3A, HYAL2, IFIH1, IL27RA, JPH1, KDM5A, KRTAP5-4, LRRC8D, MAPK7, MED23, MEGF10, MRPL19, NOTCH2, NR1H4, NTN4, OR51E2, PARVG, PCDHGA11, PCYT1B, PFKFB4, PHLDB2, PIEZO1, PKD2, PLPP1, PPM1D, PPT1, PRKCH, PSEN1, PSMD4, PSMG2, PTGER4, PTGS2, QARS1, RAD51, RAE1, RBM23, RDX, RFK, RFX3, RGS2, RIPOR2, ROCK2, RORA, RPN2, RUNX1, S100A13, S100A14, SALL4, SCN10A, SCX, SEMA3E, SFRP2, SGPL1, SLC39A10, SMYD3, SOX4, SP100, SRY, SYT4, TAOK2, TBCD, TBX2, TEX12, TGFBR1, THG1L, THSD4, TMBIM6, TNN, TP53, TRAF1, TRAPPC11, TRPV1, TTBK1, TTC3, TTYH2, TYRP1, UPF3B, VEGFC, WARS1, ZNF124, ZNF33A, ZNF341, ZYG11B

Column: mmc5.xlsx-h_all_v2022_1_Hs_symbols-Unnamed_1144
Genes (109): ABCG4, ABHD6, ADAMTS9, AFAP1L2, AKAP6, BCL3, BCL9, BOK, BRCA2, BUD13, CABP1, CACNA1G, CACNG7, CALM1, CCL21, CCL3, CCNF, CD34, CD6, CDC25B, CDH1, CTNNBIP1, DDX46, DRAM1, DYNLRB1, EAF2, EPPIN, FBXL18, GAL3ST3, GREM2, H2BC17, H4C1, HDAC4, HDAC9, KIAA0319, KRIT1, LRRC4, MAP9, MAPK13, MASTL, MCM8, MED26, MTPAP, MVB12A, NCOA1, NFKBIZ, NLGN4X, NMRK1, NR2C1, OBSCN, OR4P4, PCDHGA10, PFKL, PKHD1, PLPP2, PLPP7, PNP, PRKCI, PRL, PSG2, PTGFR, PTTG1, RAB11A, RAD51C, RBBP4, REG1A, RETN, RFWD3, RGL2, RGS4, RIPK1, RORB, RRM1, SAA1, SCNN1A, SELENON, SFXN1, SIAH2, SOCS3, SPACA4, SPARC, SYN3, TADA2A, TBCE, TBCK, TBL1XR1, TBX6, TEX11, TGFA, TH, TP63, TPBG, TRAF2, TRIM21, TRIM62, TTF1, UCP3, UPF3A, VHL, WDR19, WFS1, WNT1, WNT3A, ZBTB35, ZMIZ1, ZNF335, ZNF33B, ZNF382, ZNF569

Column: mmc5.xlsx-h_all_v2022_1_Hs_symbols-Unnamed_1145
Genes (108): ADIPOQ, AICDA, ARNT2, ASPDH, ATG5, ATOH8, BAD, BAIAP2L2, BARHL1, BLK, BMP4, BRSK2, CACNA1G, CCL22, CCL4, CDC25C, CDC5L, CHRNA6, COLQ, CUL2, DAGLA, DALRD3, DCHS1, DTNBP1, DYNLT1, H2BC21, H4C2, HSP90B1, IFT140, IKZF4, KCNK17, KIF9, KLHL25, LAMTOR3, MAN1B1, MAP2K6, MAPK8IP1, MFHAS1, MICAL1, MMGT1, MOSPD1, MPDZ, MYORG, NAF1, NPY5R, NSMCE3, NUP85, OR4C15, PAPLN, PCDHGA9, PFKM, PHF5A, PIDD1, PKN1, PKP2, PLPP3, PPP1R3F, PPP2CB, PRDM12, PSMC3, PSMD7, PSPC1, PTGIR, PTH, QKI, RAD9A, RAF1, RBBP7, REG1B, RGS10, RIPK2, ROCK1, RORC, RRM2, RTN4IP1, SCNN1B, SDC1, SDHAF3, SEMA6A, SFXN5, SOX9, SPHK2, SPI1, SPTBN4, SSTR1, SUPT3H, TAL1, TBX15, TEKT1, TGFBI, THAP11, TOX, TPT1, TRAF3, TSPO, UGCG, ULK4, VIL1, VPS37B, VPS52, VSIR, WNT5A, ZC3H12A, ZFP36L1, ZFYVE19, ZNF133, ZNF35, ZNF777

Column: mmc5.xlsx-h_all_v2022_1_Hs_symbols-Unnamed_1146
Genes (112): ABCF3, ACSM5, ACTC1, AIM2, ARHGEF10L, ATG16L2, BCL6, CASR, CBLN1, CCL23, CCL5, CD151, CDC25A, CDC27, CELA2A, CEP85, CFB, CHMP1B, CHMP4C, CLEC7A, CSGALNACT2, DARS2, EDC3, EIF4EBP3, EZR, FADD, FOXH1, FRMD8, GEMIN2, GLYR1, GRIPAP1, H3C1, H3C10, HIC1, IFT20, IFT80, IKZF5, KCNK17, KCNK6, KCTD17, KIRREL2, LMNB2, LMO3, LRRC8E, MAEL, MAP2K4, MPPE1, MTSS1, NOL3, OAS1, PCDHGA7, PDXP, PFKP, PICALM, PIGL, PKN2, PLAA, PLCZ1, PLEC, PLEKHG5, PLSCR3, PPT1, PRDM13, PRM1, PSMF1, PTAFR, PTCH1, PTGIR, PTK2, PTPRZ1, PYROXD1, RAF1, RALA, RBBP8, RELA, RGS9, RIT2, RNF20, ROCK2, RP2, RPS6KA1, SCNN1D, SDC4, SEMA3F, SLAMF8, SLC24A3, SLC39A8, SMG7, SOCS1, SP1, SPN, SSTR2, STAT1, SUDS3, TBX2, TBX3, TEX15, THRB, TIFA, TKT, TMIGD3, TRAF5, TRH, TSC1, UGT2B4, VAMP3, WNT11, WRN, ZKSCAN1, ZNF134, ZNF587, ZNF775

Column: mmc5.xlsx-h_all_v2022_1_Hs_symbols-Unnamed_1147
Genes (112): ACER3, ACTN1, ADAMTS1, AKAP5, ARRDC3, ATP5MK, ATP5PF, ATXN7, BBS1, BCAR3, BPIFB1, CAPZB, CCL24, CCL5, CCL8, CDC42, CDH23, CFAP410, CHRFAM7A, CHST12, CLTRN, CUL7, DBNDD2, DEPTOR, DPY30, EIF2AK3, EIF3A, EXOC4, FBXO31, FOXL2, FTMT, G3BP2, GALR2, GCFC2, GCM1, GLYR1, GRPEL1, GSTO1, H3C4, HNF1B, IRS2, ITGB1BP1, KALRN, KIF26B, LIN7A, LSM10, MAD1L1, MAP6D1, MBD2, MEPCE, MFF, MRPS18A, NOD2, OAS2, OR4A5, OXSR1, PAGR1, PBXIP1, PCDHGA6, PIGB, PLEKHG1, PLN, PLOD3, PLSCR4, POPDC3, PRM2, PSMD8, PTCH1, PTGS2, PTH1R, RAG1, RAP1GDS1, RASSF10, RBL1, REN, RNASEL, RPGR, SCNN1G, SDCBP, SEC62, SEMA3G, SHC1, SNAP29, SPSB1, SRC, SSTR3, ST8SIA3, STARD13, STAT2, TBX20, TBX5, TEK, TESPA1, TEX14, THY1, TMEM33, TRAF6, TRPA1, TRPM2, TRPV4, TSC2, UGT2B7, USP17L24, UTP4, VLDLR, WNT9B, ZDHHC11B, ZFP62, ZKSCAN7, ZNF136, ZNF37A, ZNF605

Column: mmc5.xlsx-h_all_v2022_1_Hs_symbols-Unnamed_1148
Genes (111): ABCC10, AIFM2, ANXA8, ATP6V0E1, BAG5, BBS2, BCKDHA, BCL7C, BECN1, BID, BMI1, BRDT, CABP4, CARD18, CCL19, CCL2, CCNG1, CCNK, CD14, CLDN1, CLEC7A, DHFR, DPH6, DUSP22, EIF3B, FASTKD5, FIGN, FZD4, GAB2, GDF15, GOLPH3, GZF1, H3C3, HAND2, HASPIN, HEG1, HOMER1, KCNIP4, LGR6, MRM3, MYNN, MYORG, NRP2, NSD2, OAS3, OR4A16, PCDHGA5, PGAM1, PKP4, PLOD1, PNPLA2, PRCD, PRDM12, PRKD1, PRMT6, PROP1, PRPF38A, PSMC6, PTEN, PTH1R, PTH2R, RBM8A, RBX1, REST, RNF122, RNF20, RNF34, RNPEPL1, RPS12, RPS4Y2, SCARB2, SDHA, SFRP1, SHFL, SHH, SLC5A7, SMARCA5, SMPD3, SPATA2, SRC, SRF, STAT3, STRADB, SYAP1, SYNPO2L, TAOK2, TBXA2R, TCF3, TCHP, TESK1, TEX12, THOC1, TIAM1, TLR3, TMBIM6, TNFSF14, TOR3A, TRIM49, TRPC3, TSC2, TSG101, UBE2O, UGT2B10, VPS18, WNT3A, XDH, ZIC5, ZNF140, ZNF287, ZNF799, ZSCAN21

Column: mmc5.xlsx-h_all_v2022_1_Hs_symbols-Unnamed_1149
Genes (113): ABCG5, ACVR1, ADAMTS9, AHRR, AKAP6, AQP10, ARHGAP29, ATAT1, BAG4, BCKDHB, BCL2L1, BCL7B, BCL9, BDKRB2, BRCA1, BRSK1, CADPS2, CALM2, CCL21, CCL25, CCL3, CCND1, CCNG2, CD38, DNAJC17, DRGX, EIF3C, ESRRG, FAM20C, FZD9, GALNT10, H3C2, H3C6, HDAC3, HINT2, HS3ST3B1, HS6ST2, IL25, IL27RA, LSM10, MARCHF7, MAVS, MIGA2, MTPAP, MUS81, MVP, NCF1, NKX2-1, NOL3, NRP1, NUDT18, OPRD1, OR4A15, PARL, PARVG, PBK, PCDHGA4, PEX5, PGAM2, PGLYRP4, PJA2, PLA2G6, PLS1, PPP1R9B, PRDM13, PROP1, PROX1, PSMD5, PSMD9, PTGDS, PTH2R, PYGO2, RAPSN, RIF1, RIPK1, RNF112, RNH1, ROBO3, RPS6KA3, S100A14, SDCBP, SDHB, SH3RF1, SHB, SLC12A6, SLC17A7, SPTLC2, SRP54, ST14, STAT5B, STYK1, TBC1D24, TBX3, TCF7, TERT, TEX11, TF, TM7SF2, TNFSF12, TRPM2, TSHR, TUBGCP6, TULP3, UGT2B15, VAMP3, VIPAS39, WNT1, XRCC5, ZFHX2, ZNF141, ZNF304, ZNF395, ZNF41

Column: mmc5.xlsx-h_all_v2022_1_Hs_symbols-Unnamed_1150
Genes (106): ABCG8, ACKR3, ADAM15, ADGRB1, AIDA, ARHGAP31, ATAD1, ATG5, BAG2, BCL2, BCL2L2, BMP1, BRAF, CACNA1C, CASP8AP2, CCDC8, CCL19, CCNB3, CCR2, CD34, CD86, CLEC6A, CNOT11, CXCL11, DALRD3, DDI2, DEFA1B, DOC2A, DSN1, EBF2, EIF3D, EPPIN, FBXO11, FERRY3, FRMD7, H3C11, H3C3, HAP1, HCN2, HS3ST3A1, HSP90B1, JAM2, KAT2B, LDB2, LGR4, LOXL3, LPCAT1, MAFB, MESP1, METTL3, MYO18B, MZF1, NAPB, NCOR2, NKX2-4, NR1D1, NR2E1, NUP107, OPRK1, OR10W1, P3H1, PBRM1, PCDHGA3, PCGF2, PGD, PLXNA1, PRKCQ, PROM1, PROX1, PTGER2, PTH, PTK2, RAB33B, RAB9A, RANBP3, RARA, RAVER2, RNF213, RPL14, RPS19, SCRT2, SDHC, SFRP2, SLC12A5, SLC25A21, SMURF1, SOCS3, SREBF1, STAT3, STAT6, SVBP, TCF7L2, TDRD1, TECR, TGFB1, TGFB3, TNFRSF19, TRIP13, TRPV4, TTYH3, TWIST1, UGT2B17, VIPAS39, WNT2, XCL1, YES1

Column: mmc5.xlsx-h_all_v2022_1_Hs_symbols-Unnamed_1151
Genes (109): ADAM9, AIM2, ANAPC7, ATP6V1A, AVPR1A, AZU1, BBS4, BCL2A1, BCR, BHLHE40, BMP2, BNC1, BRAF, BYSL, C1QA, CABP1, CACNA1F, CALM3, CARTPT, CASTOR2, CCL21, CD177, CEP295, CEP89, CHD8, CHMP1B, CX3CL1, DARS2, EIF3F, GADD45GIP1, GATAD2B, GMFG, GPRC5C, GRAMD1B, H2AC18, H3C8, IRS4, KATNAL1, KSR1, MAVS, MBD3, MPDU1, NAPB, NAT10, NCR1, NFKBIZ, NLGN4X, NR1I2, OGT, OPRM1, OTULIN, PARD6G, PBXIP1, PCDHGA2, POF1B, PPP6C, PRF1, PRKAA1, PRNP, PRPH2, PSEN1, PSMD10, PTH, RAB25, RARB, RBM17, RGPD3, RGS4, ROBO1, ROCK2, RPTOR, RRAS, RTN1, SDHD, SEMA4A, SHH, SIL1, SKI, SLC17A9, SLC23A1, SST, STAT5B, SYT8, TAOK2, TBX18, TBX20, TGFBR1, THOC1, TMUB1, TNFSF4, TRAF2, TRPA1, TSC1, TXNRD1, UBE2N, UBXN8, UGT8, WDR26, WFDC8, WNT3, XCL1, YWHAB, ZBTB16, ZEB1, ZFP36L2, ZFYVE9, ZNF302, ZNF350, ZNF43

Column: mmc5.xlsx-h_all_v2022_1_Hs_symbols-Unnamed_1152
Genes (110): ACTB, ACTN2, ACVR1B, AKAP5, APBA3, ATP6V0E1, BCL2L1, BLOC1S5, BMP2, CALD1, CAMK1D, CAPZA3, CASS4, CASTOR2, CCNH, CD36, CDC14B, CDC42BPA, CDH24, CHMP1B, CHP2, CNOT6, COPS3, CRACD, CX3CL1, CXCL11, DNAJB14, DNAJC7, DTNBP1, EBF2, EDEM3, EIF3G, EIPR1, F2RL3, FANCI, GCFC2, GPR158, H2AC19, H3C12, HDAC2, LDB1, LDLRAD4, MAP4K4, MED12, MOSMO, NCBP3, NKRF, OPRPN, OR2AE1, OSM, PALS1, PARD6B, PCDHGA1, PELI1, PGK1, PLXNA2, PNPO, POMGNT1, PPP1R3E, PRKCZ, PSEN1, PSEN2, PSPC1, PTGES, PTGS2, PTPN1, RANBP3, RARG, RBM4, REST, RIPK2, ROCK1, RPL22, RPTOR, RREB1, RTN4, S100A1, SDC4, SEL1L, SEMA5A, SEMA7A, SFRP1, SLA, SLC30A3, SLC9A1, SLIT2, SOCS5, SRGN, SSPN, STAT3, STAU1, STK10, STK16, STMP1, SUSD2, SYNJ1, TAOK1, TCF7, TCHH, TIA1, TLN2, TM9SF2, TNFSF8, TNR, TYMS, UMOD, WNT5A, ZNF148, ZNF304, ZNF45

Column: mmc5.xlsx-h_all_v2022_1_Hs_symbols-Unnamed_1153
Genes (108): ACTN2, AIM2, AMIGO1, ARID1B, BCL2L2, BET1L, C1QBP, CAPZA3, CBX4, CCND1, CD33, CDC14A, CDC42, CDH22, CHTF18, COX14, CSRNP1, CTTNBP2, CXCL12, DISP3, DLGAP3, DMAP1, EI24, EIF3H, EIF5A2, ELMO2, EPPIN, EXD2, FGF18, FXR2, GJA9, GOLGA8Q, H3C10, IFT20, IMP3, KCNH7, KLF11, KMT5C, LACRT, LATS1, LYZL6, MACROH2A1, MAP3K12, MAP3K14, MCCC2, NADSYN1, NECAB3, NR1H2, OR4F16, OTOF, P2RX7, PCDHB15, PGK2, PHF14, PML, POLE4, PRB3, PRKDC, PSMD11, PSMD9, PSME3IP1, PTGFR, PTK6, PTPN2, PWWP3A, RAB25, RASA1, REEP1, RET, RNF20, RNF6, ROBO3, RPS3, RPS6KA1, RUNX2, RYK, SEMA6A, SHOX2, SKP1, SLC30A10, SLC4A7, SLIT1, SORCS2, SORT1, SPHK1, SQSTM1, STAM, STAT5A, STC1, STK11, STK3, TCF21, TEX35, THY1, TOP2B, TUBA4B, TYK2, TYRO3, UBE2N, WNT6, XCL1, YWHAE, ZBTB17, ZBTB25, ZDHHC7, ZNF598, ZNF782, ZNG1F

Column: mmc5.xlsx-h_all_v2022_1_Hs_symbols-Unnamed_1154
Genes (102): ACOD1, AGBL4, API5, ARHGAP18, ARL8B, ARRDC3, ASB8, ASCL3, ATCAY, ATP7A, BAG2, BARX1, BDNF, BLM, BMP3, CALM1, CALR, CAMK1D, CAMK2N1, CCNC, CDK10, CDK5RAP3, CHP2, CORO6, CX3CL1, DEFB107B, DMRT3, EIF1AY, EIF2AK3, EIF3I, ENKD1, ENTPD2, FAM110C, FGFBP1, FOXRED2, GABBR2, GOLGA8O, GOPC, H3C2, HESX1, KCNH7, KDM4A, KIRREL3, KLF7, KRT75, LRP8, LY86, MEPCE, MRTFB, PCDHB14, PELI1, PGM1, PINK1, PRKG1, PRR5, PSMD12, PTGIR, PTK2, PTK7, RB1, RBM41, RELA, RGS2, RPS6KA2, S100A3, SEC13, SEMA4G, SFTPD, SGK1, SH2D2A, SLC25A14, SLC4A8, SLC5A6, SMPD4, SMURF2, SOCS3, SPARCL1, STC1, STEEP1, STK3, STK4, STOML1, STX4, SUMO1, TAOK1, THADA, TJP1, TMEM108, TNF, TP53, TRIM24, TRIM54, TWIST1, UBA6, UVRAG, VPS72, WNT7A, YWHAG, ZEB1, ZNF136, ZNF174, ZNF66

Column: mmc5.xlsx-h_all_v2022_1_Hs_symbols-Unnamed_1155
Genes (103): ACTB, ACTR8, ADAMTSL1, ADGRV1, AJUBA, AP3B2, ARRDC3, ATAD3A, AURKA, BARHL1, BCL9, BMP4, BRIX1, BTG1, CABS1, CCND1, CCNT1, CD177, CD44, CLIC3, CLSPN, DEFB104B, EAF1, EIF3J, EPPIN, FBXL18, FGF16, FOXH1, FZD5, GOLGA8H, GRAMD1B, H4C1, IL27RA, IL33, KIF13A, KLHL15, KLHL25, MACROH2A1, MLX, MTA3, MTMR2, N4BP1, NCOA5, NEIL3, NLGN2, ORMDL3, PARD3, PCDHB13, PELO, PGM3, PIEZO2, PIGV, PKD2L1, PMPCB, PPP1R9B, PRCP, PRKAA1, PRKG2, PSMD10, PSMD13, RAB3A, RAB6C, REC8, RELB, ROCK2, RPS6KA3, RRAGC, RUNX1, SBK2, SEC13, SEC22B, SFRP2, SIPA1L2, SKP2, SOCS2, SORT1, ST3GAL4, STARD13, STK4, STXBP1, TAOK1, THADA, THOC5, TLN1, TNFSF4, TP53, TP73, TRAK2, UBE2B, UBE2D1, UBTF, VAV2, VPS52, WNT7B, ZC3H12A, ZDHHC12, ZKSCAN5, ZNF16, ZNF175, ZNF253, ZNF69, ZNF723, ZNFX1

Column: mmc5.xlsx-h_all_v2022_1_Hs_symbols-Unnamed_1156
Genes (107): ACBD3, ACTG1, ADGRB2, AMBRA1, AP1S2, ARHGAP20, ASCL5, ASRGL1, ATG5, ATP5IF1, ATP6V1B1, ATP6V1E2, ATP6V1G1, ATXN2, AURKA, BAD, BCL2, BLK, BMP5, BTK, CAV2, CBFA2T2, CCNT2, CCR2, CD248, CD40, CENPT, CFLAR, CLDN25, DDX19A, DTNBP1, EIF4G3, ETNK2, FNIP1, FRMD5, GALNT11, GJA10, GOSR2, ITPRIP, KCNAB1, KIF13A, LMO4, MAP3K12, MAPK1, MAVS, MEIS3, MMS19, MRGBP, MYG1, NEUROG2, NFATC2IP, NIBAN2, NLGN2, NRP2, NSUN5, OR6N2, PCDHB12, PHOX2B, PIEZO2, PIGQ, PKD2L1, PRF1, PROX1, PRRX1, PSMD11, PSMD9, RAB17, RABGGTA, RHEB, RNF20, ROBO2, RPS12, RPTOR, S100A10, SCARB1, SFTPA2, SLC12A6, SLC17A9, SLC1A1, SLC7A5, SMO, SOX7, SPHK2, STK10, STK11, STXBP2, SYTL4, TBX19, TDG, THOC2, TP63, TPBG, TSN, UBE2D1, UBE2D3, UPF1, UXT, VGLL4, VLDLR, VPS51, WDR48, WDR82, WNT10B, ZFYVE28, ZNF177, ZNF33B, ZNF70

Column: mmc5.xlsx-h_all_v2022_1_Hs_symbols-Unnamed_1157
Genes (107): ACTL6A, ADGRB3, AKAP5, ARL6, ARRDC3, ASIC4, ATP5MF, ATP6V1B2, ATP6V1E2, BCL2A1, BECN1, BGLAP, BLK, BMP1, BMP3, BNIP3, BST1, C3, CAD, CAT, CD177, CD28, CD36, CHP2, CNOT9, DDR1, DEFB106B, DEGS1, DHX33, DPF2, EDC3, EZR, FUBP3, GRXCR2, H4C4, HM13, IARS2, IPPK, ITGA10, ITM2B, JPH2, KAT2B, LRRC46, MAPK12, MAPK3, MASTL, MCOLN1, MCU, METTL3, MYCBPAP, NAT10, NRP1, NUDT15, OR6K2, PCDHB11, PEF1, PITPNM1, PLA2G2F, PLXNA4, PPM1F, PRDX6, PREX1, PRKAA2, PROP1, PSME1, PTAFR, PTH, PTK6, PTPN3, RABGGTB, RAD18, RAPGEF2, RIT2, ROCK1, RPTOR, RUNX3, RYK, SEL1L, SEL1L2, SGCE, SHOX, SLC17A9, SLC25A19, SLC6A3, SPSB1, SRSF1, STIM2, STK11, STX3, STX5, TBX18, TCTA, TMBIM6, TMOD1, TRAPPC2, TRPV1, TSNAX, TSPEAR, TUBAL3, TXK, UBE2D3, UBE2L3, WNT11, ZCRB1, ZNF180, ZNF431, ZNF74

Column: mmc5.xlsx-h_all_v2022_1_Hs_symbols-Unnamed_1158
Genes (104): ABCG1, AP3D1, ARHGAP21, AURKC, BAD, BCL6, BGN, BLK, BMAL2, C15orf62, CD33, CD40LG, CDK5R1, CERK, CFC1B, CFLAR, CHP2, CLTCL1, COP1, CREB3L1, DAGLA, DCAF11, DEFB105B, DERL3, DGAT1, DYNLT1, FEM1A, FHOD3, G2E3, GJC2, GOLPH3, GPAM, GPRC5A, H4C6, HAT1, HCN2, HHAT, HSFY1, ITGA8, KLHL11, KMO, LARP6, LGMN, LRP8, LRRC4B, LRRIQ1, MAGED1, MAPK4, MCU, MCUR1, MGAM, MLPH, MYADM, OR2T7, PANK4, PCDHB10, PHF10, PHKG2, PROX1, PRPF18, PSME2, PTK7, PTPN6, RAC3, RELA, REST, RIPK4, RNASEL, RNF34, RTN4, RYR2, SELE, SERPINB3, SHB, SHOX2, SIX1, SLC7A6, SNX1, SOCS5, SORBS2, STX4, STX8, SUPT6H, SUV39H1, SYDE2, TERF1, TMIGD3, TMSB4X, TNKS, TRIO, TXN, TYRO3, UBE3A, UBQLN4, UCHL1, ULK2, VRK1, WDFY1, WNK1, WNT2B, ZMYM2, ZNF398, ZNF418, ZNF75D

Column: mmc5.xlsx-h_all_v2022_1_Hs_symbols-Unnamed_1159
Genes (107): AKAP12, ALDH1A2, AMBN, ANXA9, ASCL3, ATG12, AZI2, B4GALT4, BAK1, BDNF, BECN1, BGLAP, BICD1, BMP15, BMP4, BMP6, BSG, BST2, BTC, CCN6, CD40, CD74, CDC42BPA, CEP78, CHRNA6, CLCA2, CRIPT, CUL5, CXCL14, DDX31, DRGX, EFHC2, ENY2, FBXO11, FMNL3, FURIN, FZD5, GAS7, GRAMD1A, H4C12, IRX3, JCAD, LRRC14, MAPK6, MCUR1, MYO1G, NLRP2, OR2L5, PAK5, PCDHB9, PHYH, PICALM, PICK1, PODXL, PPIL4, PRG2, PTCH1, PTGER1, PTGS1, PTPN2, PTPRA, RAG1, REST, RFC1, RNF5, RPE65, RPRM, RPS13, SEC14L1, SEC24C, SEMG1, SHC1, SHFL, SKIL, SLC13A2, SLC25A12, SLC7A7, SMYD3, SNX14, SNX16, SNX2, STARD13, STXBP1, TDG, TERF2, TGIF2, THOC2, THOC5, TNF, TRIM24, TRPC5, TYRO3, UBA52, UBA6, UBE2W, UCN, UCP1, VPS35, WASL, WEE1, WNT10B, WRNIP1, WT1, ZNF202, ZNF319, ZNF700, ZNF75A

Column: mmc5.xlsx-h_all_v2022_1_Hs_symbols-Unnamed_1160
Genes (106): ACOD1, ACTL6A, ANHX, ANO3, ATG3, ATP6V0C, B4GALT3, BCHE, BLTP1, BMP2, BRF2, BSG, BST1, CALB1, CBX4, CCAR2, CD40, CD40LG, CD59, CD63, CDC23, CDK11A, CDK5RAP3, CEACAM1, DBNDD1, ERRFI1, EXOSC5, FAM161A, FZD8, H4C11, HAVCR2, HCN3, HESX1, IL17RB, KLHL25, KLK10, LIMS2, LRTM2, MAML3, MAPK7, MRPS35, NAXD, NCOA5, NCOR1, NEMF, NMNAT1, NSD2, OR2G3, PCDHB8, PDLIM1, PICK1, PLA2G3, PLA2G4C, PRDX2, PROM1, PRSS22, PTEN, PTGER2, PTGER4, PTGS2, PTMA, PTPA, PTPRB, PYGO2, RET, RGMA, RIPPLY1, RNF6, RPL27, RPS26, RTP4, RUBCN, S100A8, SCYL3, SDC1, SELE, SELENON, SEMA3E, SH3BP5, SH3RF1, SHH, SLC2A4RG, SLC7A6, SOD1, SPHK1, SUZ12, SYK, SYT7, TERT, TNFAIP1, TRIM27, TSC1, TSHZ3, UBB, UBXN6, UCP2, UMODL1, VAMP7, WDR26, WDR33, WNK4, WNT3A, XBP1, YBX3, ZNF205, ZNF76

Column: mmc5.xlsx-h_all_v2022_1_Hs_symbols-Unnamed_1161
Genes (105): ABCC10, ABCC8, ADAM17, AGK, APOBEC3B, ARHGAP23, ATAD1, ATG5, ATXN7L3, B3GALT4, BAD, BARHL1, BCAN, BCL2L1, BMI1, BMP7, BNIP3L, CALB2, CAMK1, CARTPT, CCL3, CCNA2, CDK5R1, CLTRN, CRADD, CT45A2, CYP26B1, DCLRE1C, DLG5, DNAI2, DNAJA3, EDEM3, FBXW7, GOLPH3, GPAM, H2AC7, H4C3, HAMP, HDAC9, LGALS12, LMBR1L, LPIN2, MAPK8, MOAP1, MPI, MRTFA, NCOR2, NDFIP1, NEURL1, NIF3L1, NLRC5, NOP14, NOS1AP, NR1I2, OR2G2, PABPC1L, PCDHB7, PDCL3, PERP, PIK3CA, PRDX1, PTHLH, PTPN6, PTPRC, RAB11FIP3, RASGRF1, RCN3, RFX3, RGN, RNASET2, RPLP0, RPS6KA4, S100A9, SARS1, SEMG1, SENP7, SH3RF1, SLAMF1, SLC13A2, SLC25A31, SLC28A3, SLURP1, SMARCAD1, SOX18, STAB2, STRBP, STX7, TEK, TFAP2A, TNFAIP3, TUBB2A, TYROBP, TYW1, UBC, UCP3, UFD1, WNK3, WRN, XCL2, XRCC2, YTHDC2, YWHAH, ZNF217, ZNF574, ZNF79

Column: mmc5.xlsx-h_all_v2022_1_Hs_symbols-Unnamed_1162
Genes (105): ACE2, ALDH1A2, ALS2, AQP10, ASAH2, ATG3, ATP6V0D1, AURKB, B3GALT2, BAK1, BMP5, BMP8B, BST2, CARD14, CCDC90B, CCL11, CD36, CD47, CDH23, CEACAM1, CEMIP, CORO1B, CREB3L2, CYTL1, DDX60, DOCK4, EMC2, EMC6, FOXH1, GORAB, H4C8, HGS, ISG15, ISY1, LHX4, LIN7B, LRFN3, MAPK11, MEIS3, MTRFR, MYLK2, NR1H2, OR2C3, PAK1, PCDHB6, PHACTR2, PKLR, PSD2, PTGER4, PTN, PTPN1, PTPN12, PTPRD, QRSL1, RAB11A, REEP4, RFPL1, RFX5, RNF121, ROBO1, ROCK2, RUVBL1, S100B, SDC2, SEMG2, SENP7, SF1, SGK1, SLC1A1, SLC39A8, SNX16, SORL1, ST6GAL1, STAM, STOX2, SYCP1, SYK, TADA2A, TERT, TFAP2B, TIMELESS, TIMM29, TMEM63A, TNKS, TNNT1, TRAF4, TULP1, TUT1, U2AF1, UBA1, UBE2N, UGCG, UGGT2, UNK, USP14, USP5, VPS35, WT1, XRCC5, ZFAT, ZFP28, ZGRF1, ZNF224, ZNF80, ZNRF1

Column: mmc5.xlsx-h_all_v2022_1_Hs_symbols-Unnamed_1163
Genes (105): ABCG4, ACVR1, ADAM17, APH1B, ATP6V0D1, B3GALT1, BANF1, BCCIP, BCL10, BCL2L2, BECN1, BMAL2, BMI1, BMP4, BOK, CACNG8, CCAR1, CCL17, CCL3, CDK5RAP3, CNOT12, CSGALNACT1, CSRP3, CTDP1, DOCK7, DPM3, EDEM1, FASTKD5, FXR1, GPR63, H2BC26, H4C2, HDAC9, IKBKE, IL21R, LDB1, LYAR, MAPKAP1, MEAK7, MEIG1, MUL1, MYDGF, NCF1, NCK2, NOD2, NOG, P2RY12, PAPOLG, PCDHB4, PHOX2B, PKM, POLR1E, PPP4C, PPP5C, PRDM10, PTAFR, PTGFR, PTMS, PTPN1, PTPN11, PTPRC, PTPRE, RBSN, RFT1, RGS2, RHBDD2, RIPOR2, ROBO2, RPS6KB1, RUNX1, SALL1, SAPCD2, SCAF4, SCARB2, SDC4, SLC28A3, SLC39A13, SLIT1, SPATC1L, STX8, TAC1, TAF1, TCAF1, TCL1B, TFAP2A, TFAP2C, TNNT2, TNS4, TRAF4, TULP3, UBE2V1, UBE2W, UCHL1, UROS, USP29, USP6, VCP, VSIR, WNT4, XCL2, XPC, ZAP70, ZMIZ1, ZNF84, ZP3

Column: mmc5.xlsx-h_all_v2022_1_Hs_symbols-Unnamed_1164
Genes (106): ACTB, ADGRA1, AICDA, AP5S1, APLN, BAZ1B, BMP6, C17orf75, CACNG7, CALCA, CALM2, CALR, CAMK2A, CASP3, CCL19, CDK13, CELA2A, CEMIP, CGNL1, CLRN2, COG7, CRLF1, DCLK3, DENND1A, DRC9, DST, ELAC2, ENY2, EP400, FUCA1, GUCA1C, H4C5, HAMP, HDAC3, HDAC4, HMCES, IP6K1, ISG15, ISL2, KLHL15, LRRC59, MAP3K7, MAPK9, NOD2, P2RX6, PAK2, PCDHB3, PHOX2B, PIEZO1, PLA2G1B, PLEKHA4, PLXNA4, PNPT1, PPM1F, PRDM11, PRDM2, PRKCA, PRKCD, PSAPL1, PTCH1, PTGS2, PTK2, PTPN2, PTPRD, PTPRF, RAB20, RGN, RHOT1, RING1, ROCK1, RXRA, SCARB1, SCIN, SEMA5B, SKIC2, SLC16A6, SLC39A8, SLC4A2, SLIT3, ST3GAL4, STRA6, SUDS3, SYK, TACR1, TACR2, TFAP4, TFE3, TINAGL1, TNNT3, TRAM2, TRIM39, TWIST1, UBE2V2, UFD1, UMOD, UNC5A, USF1, VDAC2, VIPAS39, VPS4B, XCL1, XPO1, ZFP36, ZNF221, ZNF628, ZNF705A

Column: mmc5.xlsx-h_all_v2022_1_Hs_symbols-Unnamed_1165
Genes (105): ABCG5, ACTR6, AKNA, ALS2, ATP2C2, BAG4, BAIAP3, BCL3, BIRC6, BOD1, BRSK1, CALCOCO1, CALR, CAPRIN2, CARD9, CAV1, CCNJL, CD58, CDS2, CNOT12, CRACD, CRPPA, CSDE1, CX3CL1, DCP1A, DSEL, EIF4A3, FMN2, G6PC2, GALNT11, GUF1, H4C13, HERPUD1, HIP1R, IKBKE, IMMP2L, KAT2B, KCNQ4, KIAA0319, LHX9, LIN7B, MAP3K7, MAPK10, MARCHF7, MIER1, MYLK3, NCBP3, NCOA5, NLRP2, NR2F1, OR5V1, P3H1, PABPC4, PAK3, PCDHB2, PI4K2B, PINK1, PLA2G4A, POR, PPFIBP1, PRDM12, PRKCB, PSMC3, PTEN, PTGIR, PTPRE, PTPRG, RFX7, RFXANK, RGS6, RIC3, ROM1, RXRB, S1PR2, SCARB2, SERPINB3, SFRP4, SLC16A5, SLC6A3, SLC8A2, SLF1, SP100, SPHK1, TAC3, TACR2, TAF15, TARBP2, TEKT3, TET1, TG, THAP3, TNXB, UCN, UGT2B4, USP4, VANGL2, VCAM1, VHL, WDR33, XRCC1, ZNF16, ZNF202, ZNF30, ZNF585A, ZNF85

Column: mmc5.xlsx-h_all_v2022_1_Hs_symbols-Unnamed_1166
Genes (106): ABCE1, ABCG8, ACVR2B, ADAM17, AJUBA, ALOXE3, ARHGEF10, ATXN7L3, BCL6, BMP6, BTG2, CCNB2, CCND3, CD58, CD74, CDK15, CDK5R1, CHD8, CHMP6, DCUN1D5, DLK2, DNAI2, DNAJC1, DOC2B, EZR, FAM3A, GIMAP4, GMFG, GRHL3, H4C7, HM13, KCTD16, KDM4A, KRIT1, LARGE1, LRP8, MAPK13, MED30, MFAP5, MOSMO, MTDH, NCALD, NECAB3, NPLOC4, NR2F2, OR2B2, OXSR1, PCDH20, PCDHAC2, PCID2, PIRT, PKD2L1, PLA2G5, PPP5C, PRDM1, PRDM9, PSMC5, PTAFR, PTGER3, PTK2, PTPN1, PTPN2, PTPRH, PTPRJ, RAD23A, RBSN, REG3A, ROGDI, RORA, RPH3AL, RUNX3, RXRG, S100A14, SAXO6, SCARF1, SCN1B, SDCBP, SEL1L2, SESTD1, SH3GL2, SLC16A4, SLC8A1, SPAST, SPDYE14, SPOCK2, ST6GALNAC1, SUCLG2, TACR1, TAL1, TBX1, TGFB1, TOLLIP, TOMM70, TPM1, TRIB3, TSLP, UFD1, UGT2B7, VIL1, WT1, XRCC5, ZBTB16, ZNF138, ZNF551, ZNF90, ZSCAN5C

Column: mmc5.xlsx-h_all_v2022_1_Hs_symbols-Unnamed_1167
Genes (106): ADCY10, ALKBH6, AXL, BANF1, BCL11B, BCL6, BRINP2, C17orf75, CALM3, CAV3, CCNE2, CCNI2, CCNT1, CLSPN, CNTN2, CPLX3, CXCL12, DAZ3, DCAF11, DDX19A, DHX34, DOC2A, DUSP26, EZR, FBXO38, FIG4, FKBP10, GORASP1, GPATCH3, H4C14, IMPACT, JPH3, KEAP1, KLF4, KRT20, LITAF, LRTM2, MAGT1, MAPKAPK5, MCPH1, MIER1, MTG1, MTMR2, N4BP1, NCOA1, NOG, NOS1AP, NUDT9, OR12D3, PAWR, PCDHAC1, PDGFC, PIRT, POLR3B, PPM1F, PRDM10, PSTPIP1, PTEN, PTPN6, PTPRK, PTPRO, RAB39A, RAB7A, RASAL3, RASL11B, RORB, RYR1, SAV1, SCGB1A1, SCN2B, SEC22B, SETMAR, SF1, SFRP1, SGK1, SLC16A3, SLC23A2, SLC4A5, SLC6A5, SLC8A3, SPG7, SPHK1, STOX2, SUCLG1, TACR1, TACR3, TAOK1, TAP2, TCHP, TCIM, TFDP2, TGFB2, TGIF2LX, TNRC6C, TPM2, TTLL7, TYRO3, UGT2B10, UMODL1, USP31, VEZF1, VSNL1, WNK1, ZBTB14, ZNF429, ZNF91

Column: mmc5.xlsx-h_all_v2022_1_Hs_symbols-Unnamed_1168
Genes (105): ACTL6A, ALX4, ARHGAP32, ATL2, BAK1, BBX, BMP7, CACNA1H, CASP8, CBFB, CCAR2, CCNT2, CD38, CD74, CDC16, CLTRN, COX7A2L, CUL5, DAZ2, DDX54, ELOB, FBXW4, FXR1, FZD1, FZD3, H2AB3, HIGD1C, IGSF21, LRRK1, LYNX1, MACROH2A1, MAP1LC3A, MAP2K1, MAP7, METTL14, MICAL3, MSC, NADK, NICN1, NLE1, NOLC1, NPS, NR1H2, NRP1, PANK1, PBXIP1, PCDHA13, PCIF1, PIAS1, PIDD1, PLA2G2F, POLR3E, PPP1R26, PRDM1, PRKCD, PTER, PTGS2, PTPN2, PTPRM, PTPRR, PUM1, RAB17, RABEP1, RALGPS1, RFK, RNF10, RNF112, RNF150, RP1, RYR2, SACK1D, SCN4B, SEC14L1, SFRP1, SHH, SIM1, SIPA1, SLC23A1, SLC39A13, SLC46A2, SLC71A1, SLC8A1, SPIRE1, SRC, ST8SIA4, SUCLA2, TACR3, TAF4, TAPBP, TGFB1, TGFB3, TGIF2, TPM3, TRAT1, UBB, UGT2B15, VIM, VWA1, WFS1, WNT3A, ZC3H15, ZFX, ZNF470, ZNF616, ZNF99

Column: mmc5.xlsx-h_all_v2022_1_Hs_symbols-Unnamed_1169
Genes (103): ABCF3, ACTN4, ADAMTS12, ADAMTSL4, ALG8, ALKBH1, ANAPC1, ARHGEF1, ARL6, B3GNT3, BCL10, BLOC1S5, BMP2, CASR, CCAR2, CD74, CDK10, CER1, CLEC4A, CLSTN3, CNTN2, DHRS3, FRMD5, FZD4, G3BP2, GMNC, H4C15, KIF13A, KIF20B, MAFB, MAP2K2, MCM10, METTL18, MFSD1, MICALL2, MIEN1, MLIP, MLST8, MRPL23, NAA35, NLN, NOS1AP, P2RX6, P2RY12, PCDHA12, PLCG2, PRKCE, PRKRIP1, PTGER4, PTH, PTPN11, PTPN6, PTPRC, PTPRN2, PTPRS, RAPGEF2, RBP3, RHBDF1, RNF2, RPL24, RUVBL1, RYR3, SCAMP1, SCN5A, SECISBP2, SFRP4, SIM2, SLC11A1, SLC12A6, SLC7A7, SLC9A1, SMARCAD1, SREBF1, SYT12, TAF4B, TBX20, TCF7, TCF7L2, TFAP2D, TGFBR1, TGIF1, TMEM11, TMEM165, TNKS, TPM4, TRAK2, TRPA1, TRPV1, TWF1, UBE2Z, UBE3A, UBXN6, UGT2B17, USF1, VPS35, VSIR, WNT1, ZFY, ZNF100, ZNF222, ZNF468, ZP3, ZPR1

Column: mmc5.xlsx-h_all_v2022_1_Hs_symbols-Unnamed_1170
Genes (104): ADCY10, AIMP1, ASH2L, BACH1, BACH2, BAK1, BAX, BCS1L, BDNF, BMP7, BMP8B, CD81, CDC20, CRIPTO, ELOVL6, EXOC1, F2, FZD6, GIMAP5, HAMP, HECW2, HERC1, HYAL2, KCNE2, KCNQ4, KIRREL3, KLF16, KNL1, LACRT, LRP8, MAD2L1BP, MAP2K3, MCM3AP, METTL16, MKNK1, MLEC, MOB3B, MYH14, NAE1, NDFIP1, NDRG2, NOD2, NOP10, NR1H4, PCBP2, PCDHA11, PDCD5, PER2, PLEK, PLPP3, PPFIA2, PRDM9, PREX1, PRKD1, PROK2, PSMC6, PTGS2, PTPN13, PTPRN, PTPRO, PUS7, PXYLP1, RAB17, RBP4, RNF146, RRAS, SCN10A, SECTM1, SFRP2, SHOX2, SIX1, SLAMF1, SLC13A3, SLC7A6, SLIT2, SMARCD1, SMDT1, SMURF2, SREBF2, ST18, TARBP2, TBKBP1, TBX5, TGFBR2, TNN, TOMM40L, TPR, TSPO, TUBB1, UCHL1, USP1, VPS4B, VPS51, WNK4, WNT1, WNT5A, XPO4, ZEB1, ZNF121, ZNF16, ZNF160, ZNF304, ZNF397, ZNF398
